Paper: PMC13647547
Gene lists read by software from the paper's tables and supplementary files (Rummagene). Names were converted to human gene symbols, whatever the organism studied; row order is not kept.

Column: 13293_2026_943_MOESM1_ESM.xlsx-MOSTest_whole_brain-ST1_List_of_genes_identified_in_males_females_and_in_both_sex_in_the_whole_brain_using_MOSTest
Genes (417): SHBG, MT1X, GPBP1, ZCCHC8, ROCK2, SLBP, UBQLN1, TNFRSF14, FBXW12, HYAL1, GDPD3, SH3GL3, FCF1, ZBTB24, PDGFC, LARGE2, CELSR3, NOL12, NCAN, EML4, GJC1, CDK2AP1, MCOLN3, MVB12B, KIAA1614, LRRIQ1, COL7A1, CACNA1I, CCDC62, MIB1, SEMA3D, MFAP2, SLMAP, SPATA32, NPIPB6, OR13F1, SBK1, HS3ST4, PPP1R13B, KDM4C, TP53, TMEM263, OR13C8, NPEPPS, DDX4, PFKM, GNGT2, NEK9, TM6SF2, KIF3B, PPIL6, SNRPC, EFTUD2, WRAP53, QTRT1, FGF19, ATP13A5, ID3, TMEM219, CSNK2A2, C1QL1, SLC66A3, NDRG4, SUGP1, DENR, ETV2, ADSL, ACSS2, PCCA, DNM2, CROCC, KLF3, LAMC2, ENTPD6, PLCD3, MTA3, DNAAF19, DMXL1, NPIPA5, STPG2, CD19, ZNF76, EMC2, TRIOBP, KCTD13, ILRUN, IDNK, SOX15, ALX1, XRCC3, MAPK3, GNB1, PIK3R5, MGARP, SLF1, POU2F2, WBP1L, DPH1, SLC75A1, RABEP2, KMT2B, INA, PROSER3, ASB8, OGFOD2, SLC20A2, PCGF6, CLN3, PIK3R6, PRODH2, SACK1C, CLDN23, PDCD11, SH3BP2, AK9, TSR1, RHBDL3, CHMP7, CACNG3, ATP1B2, TBX6, TSSK6, SEC14L4, ADRA2C, KIAA0513, NDUFC1, ABHD12, TULP1, ITGB5, ANKRD54, CKB, UQCC1, RNF150, PRKCB, CNOT1, ZGRF1, RILPL2, S100A13, POFUT1, EIF4A1, KALRN, WWTR1, TRMT61A, AREL1, SULT1A1, MSH6, COL11A1, FXR2, TSPAN19, NBPF1, HPS3, NPIPB9, UQCRC1, ZFYVE21, MICALL1, ERGIC3, KIF18B, KCNG3, ACYP1, TRPC4AP, MST1R, MTRFR, SNRPD1, MEGF6, HIGD1B, NUPR1, NPIPA2, ATP1A3, PDXDC1, ASPHD1, RNF215, SEC14L6, IL31RA, UPK1A, MCTP1, BOLA2, BAG5, ADAM12, ASH1L, UCP1, NLRC5, ENPP2, TPCN2, RFX4, CCDC184, CD68, SRD5A3, HEXIM2, CDH13, CLOCK, GINS3, XPR1, FOXP2, GRK4, TAF5, SGF29, FAM187A, ITGB3, KCNAB3, CALHM2, MICAL1, BLTP3A, PLEKHG1, KPNB1, ADD1, AKAP6, STXBP4, CNNM2, CCDC175, FGD4, NINL, TTC34, DPM3, PHF21A, ZNF574, LIN37, IL6ST, CPNE1, PROX2, ANO2, LTO1, PDCL2, TBC1D5, RSPO2, ZC2HC1C, SMG6, RPS6KL1, ABCB5, LARP7, HEXIM1, MYH10, BICD1, MPHOSPH9, ILF3, SURF1, ODF4, GFAP, PLCH2, PLXNB1, COX6B1, PYGB, SNX31, NT5C2, NOL4L, NFATC2IP, FIG4, ABCB9, EIF2B2, GSK3A, SEPTIN1, EIF2AK4, AP4S1, USP17L2, GINS1, NPIPB8, RREB1, CIBAR2, KLHL36, GCAT, NTAN1, KLC1, ALPK1, COCH, SFRP1, EBF1, MEAK7, ASXL1, MACROD2, CHRNB1, EDEM2, RRN3, CP, ACBD4, PITPNM2, ATP5MK, PICK1, ANKS1A, ERF, ESCO1, RPEL1, NEUROG2, ZNF526, CEP104, OSBPL2, COL2A1, ARHGAP17, GAS1, SLC38A9, SH2B1, TNFSF12, CD164, NDUFA13, IGFLR1, NMU, ARHGAP33, ARL6IP4, COX7A2L, DNAH11, CYP17A1, SDHB, ANKRD55, MAP1LC3A, CRISPLD2, FLNB, GRIK5, GRIP1, YLPM1, FNDC11, GAL3ST1, YPEL3, IL27, LAMC1, COMMD2, APOBR, KMT5A, AS3MT, ZNF652, CLGN, EIF3C, GALR3, JAG2, U2AF1L4, NANP, SULT1A2, PPP4C, TNRC6B, TCP11, TMEM165, DCAKD, GDF5, FGFR3, ADGRG5, ATP13A2, UMPS, RIC8B, PCDH7, COA8, PARD3B, NPIPA1, DEDD2, LYLDT1, MARK3, NPIPB7, OVCA2, HSPB6, CCDC51, ATP2C2, OR13C4, ZBTB32, EIF3L, SRR, EIF3E, OR13C3, YJEFN3, FGF11, SENP3, CILP2, SP8, MAML3, SBNO1, MPDU1, CCND1, RAD51B, PFKFB4, TNFSF13, SLC50A1, ATP2A1, TRPS1, TNFSF12-TNFSF13, TAF11, COQ9, RBBP6, TUFM, NDEL1, UBA52, LAT, STRN3, PABPC1, INKA1, MAU2, CIAPIN1, HELZ2, SMPD2, H1-0, TBKBP1, PPP3CA, ATXN2L, MYH7B, DLST, SCOC, OR10AD1, SETD7, HIC1, CHD3, SMIM19, HAPLN4, DMAC1, SAT2, LRRC4C, FRMD3, KCNG4, INO80E, PRXL2B, SENP1, JKAMP, TM4SF18, PSENEN, RAET1E, STC1, TBC1D10B, NOP14, ABHD3, NUDT14, PLXNB2, EIF3CL, GREB1L, GATAD2A

Column: 13293_2026_943_MOESM1_ESM.xlsx-MOSTest_whole_brain-Unnamed_1
Genes (286): DNAH5, SEC11A, JMJD1C, SSBP4, CORO1C, SLC17A3, UBE3C, PILRB, RAPGEF2, STN1, ULK2, ISYNA1, TUBB2A, F2R, ERP44, PRR23E, LRP1B, RORA, IER5, SCAMP3, RRAS2, DAP3, FBXL7, PRKACA, KIAA1755, SCGN, CCDC88C, TTLL3, ITIH3, PRKCZ, PCM1, IL25, CSNK1A1, ITIH4, PRKAG2, AP4M1, CC2D1A, BMP8A, PTGER1, SNX13, UQCC5, COMMD9, SV2C, ITIH1, TFAP4, SLC17A2, COPB1, SPECC1, SELPLG, ANKRD7, ARPC4, AAAS, BPI, KCTD12, ZSWIM4, PSD3, PABPC4, HRH1, BRK1, GHRL, GDF9, SLC1A2, PFDN5, DUSP15, SP1, OR10AG1, C1QTNF4, COL21A1, ROBO1, GADD45G, SH2D4A, SLC6A11, SLC47A1, TPX2, OLIG1, FNIP2, H4C3, MYCBP2, DAO, BCL2L1, RPRD2, GNL3, PARD3, CHD1, AGBL2, PMVK, USP53, SLC17A1, AGAP1, MPPED2, TAF6, CD44, RALGAPB, PIK3C3, NR1H3, DNAH1, PYGO1, SEC13, ASF1B, STAB1, SP7, OR5T3, MTX1, SPCS1, MUC1, FDPS, FOXP1, SNAPIN, MADD, GNA13, ISCA2, ID1, NUP160, SSH1, CADPS, SLC60A1, TARS2, MGMT, CLEC17A, FOXS1, KYNU, OGG1, CLK2, ARHGAP15, ARPC4-TTLL3, LTBP2, H1-6, PLXNA2, EFCAB12, ANXA2, GSTO2, TRAF7, PPP4R3A, FZD8, ZNF462, GLT8D1, MON1B, PLXND1, SEMA3G, NEK4, RPSA, OR8K1, ENTREP3, CMTM5, NANOS3, ADAMTS18, ATG7, CACNA1A, EFS, PSMC3, TRRAP, MYH6, TBC1D4, SYCE1L, SPI1, PKD2, CSGALNACT1, COL22A1, LMO7, MACF1, CALCB, CELF1, SLC22A17, IMMP1L, SLC22A23, SACK1D, TNRC6A, CIART, TFAP2D, TCF4, DGKI, MUC17, ZSCAN21, PDE5A, PPID, GNB2, FAM180B, PKLR, ZNF3, ADGRE3, OR5F1, SFR1, NPM1, PRR5L, SLC45A3, MYBPC3, LRRC25, TADA3, CAPZB, NPC2, APIP, MCM7, REM1, HM13, ELL, TRIM44, PKN1, LYPD6B, CATSPERB, LEAP2, IRF1, PAMR1, SRL, TASOR, MUTYH, KIAA0586, ADAMTSL4, PTPMT1, PPM1M, REEP3, PTPRN2, ACP2, EXT1, PTN, OR5AR1, ARHGEF37, FANCD2, COMMD6, WNK2, BPHL, IL27RA, IQGAP2, IFT122, GLYCTK, LDLRAD3, MYG1, SLK, PCSK5, COX4I2, SETD5, NAV3, OR7A5, TCF7L2, ANK3, SLC39A13, RLN3, RAB26, POC1A, MYLK2, MEF2C, ADAMTSL3, MRPS21, SPMIP2, PKD1, STX17, AKAP10, ZNF385D, COL17A1, GIPC1, SH3PXD2A, SLIT2, SMURF1, ZNF333, ADGRV1, TSC2, OR8J1, KBTBD4, PBRM1, MTCH2, NT5DC2, CYP3A7, JAG1, ADAMTS3, C1orf54, ANGPT1, ERVMER34-1, PODNL1, FNBP4, FANCD2OS, FGF18, CDC42EP3, NRBF2, MDGA2, LGALS9B, DNAJB6, FKBP8, EBF3, NDUFS3, MOBP, RAPSN, ATP2B2, INVS, SLC17A4, ABCG2, UQCRQ, OR7C1

Column: 13293_2026_943_MOESM1_ESM.xlsx-MOSTest_whole_brain-Unnamed_2
Genes (516): IFRD2, KATNA1, PRDM16, DEPDC1B, FAM170B, GTF2A1L, OR2H1, RAB13, KIF6, RBM15B, NR2F1, BMI1, H3C1, APOH, HEATR5B, MSTO1, TRMT11, SHTN1, SLC41A1, NHSL1, HYAL2, H2BC5, GPATCH1, PDE4D, BSN, CRB1, TRIM32, DENND4B, ALDH1A2, NTN1, IL3, BOLL, H4C11, MTSS2, ANKRD13B, IP6K2, H2AC13, AARS1, FBXW8, CACNA2D2, H3C11, TANGO6, FAF1, ENO4, DPP4, ELOVL3, MAGOH, PSD, H2BC11, H3C8, KANSL1, RBM5, DAAM1, NUAK1, OST4, WDR6, UBAP2L, ZSCAN9, MAS1L, PLCL1, HSPE1, H4C5, RFTN2, GMNC, MFHAS1, GPX1, OR2W1, NSF, ARL3, ATRIP, NUP37, SLC22A4, CREB3L4, IP6K1, WASHC3, H2AC16, BCL11A, TMED6, FAT3, SEM1, NDUFAF3, CTSB, TRIM46, FES, CDC42SE2, RBM26, IFT172, H3C10, FOXG1, BTN3A2, H3C2, OR11A1, AMT, CSF2, H4C2, MICOS10, STH, H3C7, BTN2A2, LRRC37A, TMA7, MAN2A2, INTS3, RIT2, FNIP1, ANKRD44, SLC39A1, FANCC, H2AC12, PDLIM4, RPS27, NSUN3, NAA25, ACTR1A, HDAC9, SLC22A5, RASSF1, CORO6, KHK, UBA7, H4C7, EFNA3, FCSK, DNAJC24, EFCAB5, PARPBP, GNAI2, VCAN, NICN1, CDKN2C, IHO1, ELOVL7, HSPD1, PTPRD, RBM6, ACAD10, H3C12, EML1, AMZ1, SH2B3, NUP210L, ROBO2, BLMH, NIP7, S100A16, ERCC8, CCDC91, COMMD3-BMI1, CMPK1, HCN3, PIK3R3, FOXE3, SLC25A20, LTAP1, PTPN11, SMIM15, RCCD1, VPS4A, KLHDC8B, DHFR2, SLC35G5, POU3F3, NBL1, GABBR1, ZKSCAN3, POM121L2, DAG1, CCDC71, TMEM161B, ZKSCAN4, HRK, HDDC2, LHPP, AMIGO3, H2AC7, EFCAB13, PINX1, MAST2, SFXN2, H2AC15, ZSCAN23, WNT3, H4C8, TOMM40, MAPKAPK5, AKR1A1, KPNA2, SOX7, RPL6, SLC39A8, DCST1, MARS2, SHISA5, NASP, ADAMTS8, PPP1R3B, ADAMTS19, TMEM273, FAM86B1, MLLT10, PRKAR2A, P4HA2, PLEKHM1, RNFT2, BRAP, EMILIN1, VRK2, PROS1, KRTCAP2, ZSCAN16, GOSR1, FSIP1, VSTM4, ZNF391, MST1, ZSCAN31, MR1, CIMIP7, H1-3, CIMIP6, STRN, NPRL2, UTP4, MYEOV, PAWR, TFPI, SSBP3, WIF1, MINAR2, H4C6, DDAH1, SEMA6A, ARL17B, MICOS10-NBL1, HAS3, TMEM115, APOC1, IL13, ASTN2, MAPRE3, GNAT1, MANF, DENND1B, CDC25A, ABT1, ABHD1, C17orf58, H2BC14, OR2B6, QTMAN, PRAG1, NQO1, CCNH, ARIH2, STIL, AGBL5, SLC4A10, DRAM1, LEMD3, UCN2, PGBD1, DPYSL5, H4C12, ROR1, TERF2, BCL11B, EEF1AKMT2, PSMA2, NDUFAF2, ACSL6, BANK1, IL34, PPP1R21, NFIX, NEIL2, MAST4, DHRS13, ARL13B, FMNL1, BLK, OR14J1, HYAL3, STX8, THBS1, SSH2, HEY2, NKAPL, H2AC14, SKIDA1, RUNX2, HECTD4, DACT1, PM20D1, ZNF311, SPPL2C, DCC, BORCS7, EPS15, ZSWIM6, WDR88, H4C13, L3HYPDH, H2BC17, ZNF165, GATA4, JTB, CRTC2, ZKSCAN8, H1-4, DCDC1, FOXD2, C16orf95, MAPT, DAND5, TMEM69, SLC6A4, NSRP1, ERC2, ZNF322, GNA12, OR12D2, TRIM27, GPX6, H1-5, ULBP2, FANCL, SAMD5, RNF123, H4C9, HAX1, PMCH, RASL11B, MTMR9, OR2B3, PTCH1, PRTG, TCTA, LRP11, OR2J1, GMPPB, USP19, NOB1, GBA1, TPM3, PREB, CALCRL, EFNA4, TREX1, QRICH1, CEP112, POU5F2, OR2B2, TRAIP, NRP1, DNAJC1, WWP2, HSD17B3, H2AC6, ZSCAN12, USP46, H1-1, ZIC1, SUFU, ARL17A, NCOA7, CRHR1, LAMB2, DEFB135, BPTF, MAP3K1, H2BC9, TRAFD1, LRP8, SLC68A1, COG4, H2BC3, MANBA, OR12D3, GIT1, DMRTA2, COQ10B, CGREF1, CDHR4, LATS1, SYT1, SLC12A8, ZIC4, NMT1, RAET1G, FAM86B2, NUP43, DALRD3, FOXN2, DEFB136, ZNF184, P4HTM, H2AC8, H3C3, SEMA3F, H3C6, HSPE1-MOB4, SNTB2, CENPW, H2BC12, NTF3, NCKIPSD, EPHA3, CFAP141, CZIB, TPD52L1, H4C4, ALX4, FURIN, SLC27A3, LRCH1, BTN2A1, FAM167A, H2AC4, ALDH2, CYB561D2, H2BC15, XKR6, HMGN4, MSRA, OR2J2, GPR135, OR2J3, ADAM15, RP1L1, EGFR, GATAD2B, MAGI1, THBS3, FAM53B, SLC5A11, FDFT1, CHPT1, TRIM8, CHTF8, RHPN2, PRSS16, PRSS55, SCFD2, STX6, COG8, SETD9, EXOSC6, TUSC2, TESK2, BTN3A1, MIER3, TNKS, OR2H2, DCST2, NUCKS1, SEMA3A, PAPPA, LSMEM2, H2AC11, NECTIN2, H3C4, C3orf62, H4C1, SCAND3, APOE, C8orf74, PCNX4, EFNA1, USP4, IMPDH2, COMMD3, MRPL32, PKDCC, SF3B3, IGF1, KIAA0825, MOB4, SF3B1, DEFB134, PCMT1, OR5V1, ZNF589, DENND1A, TESC, GINM1, H2AC17, MSRB3, GPBP1L1, ARHGAP27, VIT, BTN3A3, PPIL4, ATXN2, CLEC18A, STX19, BTN1A1, RAB29, CPT2, ARB2A, TMEM214, ERI1, ZMYND10, HFE, SPAG6, OR10C1, ZSWIM2, CCDC17, TRIM38, UBD, RHOA, PDF, LRRC37A2, H2BC13, CAMKV, CETN3, ABRAXAS2

Column: 13293_2026_943_MOESM1_ESM.xlsx-frontal-ST2_List_of_genes_identified_in_males_females_and_in_both_sex_for_the_frontal_lobe
Genes (37): GCFC2, MRPL19, HS6ST3, NUAK1, NUSAP1, SHMT1, SCML4, GOLGA6L2, HDDC2, MEX3B, CFAP161, COL11A1, TRMT11, TPD52L1, FAT3, ALKBH5, FLII, LTK, SYT1, LLGL1, RUNX2, CCDC32, CEMIP, ZNF536, KNL1, PAWR, NCOA7, SMCR8, HEY2, XRCC5, TOP3A, VPS18, ITPKA, LRRTM4, MIEF2, GOLGA8S, MYO15A

Column: 13293_2026_943_MOESM1_ESM.xlsx-frontal-Unnamed_1
Genes (53): SLF2, MITF, GPR37, ZNF207, GFRAL, HYAL4, NEK9, DNAJC25, NRAP, COL22A1, LZTS2, SFTPB, NAT1, PDZD7, VAV1, DIRAS2, ARHGAP18, FRMD4B, APBB1IP, ADGRE1, RPS6KL1, MRPL43, FOXP1, MYO1D, DNAJC25-GNG10, ROBO2, PTCH1, YLPM1, NLRP11, SHTN1, ENO4, MECOM, ACYP1, DLST, CDK5R1, USP39, C17orf75, SLC16A10, PROX2, FANCC, WASL, AREL1, PCCA, SPAM1, PSMD11, SEMA4G, RASA4B, FCF1, SLC4A10, DPP4, RHBDL3, ASB15, CCDC33

Column: 13293_2026_943_MOESM1_ESM.xlsx-frontal-Unnamed_2
Genes (7): SEM1, ZIC4, CENPW, WARS2, C16orf95, ZIC1, TBX15

Column: 13293_2026_943_MOESM1_ESM.xlsx-temporal-ST3_List_of_genes_identified_in_males_females_and_in_both_sex_for_the_temporal_lobe
Genes (56): HEATR5B, TOP3A, ALKBH5, MIEF2, MTMR9, MFHAS1, ARB2A, BLK, RP1L1, NCOA7, SHMT1, SYT1, ASTN2, LLGL1, ERI1, HDDC2, FLII, GATA4, SMCR8, TNKS, DEFB136, MSRA, WSCD1, PRAG1, PTPRK, FAM86B2, STRN, VRK2, FANCL, TPD52L1, FBXW8, PRSS55, C8orf74, HEY2, PKDCC, TRIM32, GMNC, TRMT11, PDGFC, LAMA2, FAM86B1, PINX1, FAM167A, MYO15A, NEIL2, DEFB134, BCL11A, EML4, NAV3, DEFB135, CTSB, SGK1, XKR6, SOX7, KIAA0825, SLC35G5

Column: 13293_2026_943_MOESM1_ESM.xlsx-temporal-Unnamed_1
Genes (40): GPR25, TMCC1, FAM53B, ULBP2, UBXN6, ANKRD12, MSRB3, EEF1AKMT2, ABRAXAS2, CHAF1A, CLDN23, MPND, NUP43, COPG1, PRKG1, LYPD6B, A1CF, INAVA, LRP11, RAET1G, IFT122, STAP2, CAMSAP2, COL6A5, GNA13, TWSG1, MTCL1, ASAH2B, SYT14, SH3GL1, GINM1, PTPRM, SRR, FRMD4A, SMG6, LATS1, PPIL4, KATNA1, PCMT1, RAB7A

Column: 13293_2026_943_MOESM1_ESM.xlsx-temporal-Unnamed_2
Genes (20): ARL17B, LRRC37A, HRK, KANSL1, SPPL2C, FMNL1, NSF, CRHR1, TESC, LRRC37A2, ALDH1A2, NMT1, WNT3, PLEKHM1, MAPT, ARHGAP27, DACT1, ARL17A, STH, RNFT2

Column: 13293_2026_943_MOESM1_ESM.xlsx-parietal-ST4_List_of_genes_identified_in_males_females_and_in_both_sex_for_the_parietal_lobe
Genes (61): ZGRF1, ZNF571, MAP3K11, NKIRAS1, LARP7, PATJ, PLA2R1, ZNF568, RNASEH2C, KCNK7, POU5F2, NEUROG2, DYRK2, ORC3, MAGI2, ZNF607, MSH6, PCNX3, ALPK1, ZNF585B, CFAP206, CRY2, ZNF573, CRHR2, PPP1R21, INMT, CADPS, ZNF420, THRB, FOXL1, UBE2E2, FBXO11, RELA, ZFP30, ITGB6, MSRB3, EFEMP2, ZNF875, GJB7, TMEM200C, ZNF585A, GPR176, FOXN2, MTHFSD, PHF21A, SIPA1L3, ZNF540, ATXN7L1, SMIM8, LMO4, RAD51B, FOXC2, AP5B1, ZFP36L1, SIPA1, NR1D2, CHST1, KAT5, RMDN2, OVOL1, RBMS1

Column: 13293_2026_943_MOESM1_ESM.xlsx-parietal-Unnamed_1
Genes (59): MRPL32, TSLIG3B, RASGRP1, ZNF432, NFIX, ECE1, SUMF1, C16orf95, TUT7, SNRPG, ENO4, PRTG, SLC18B1, C9orf153, RPS12, KLHL42, SGSM2, ZNF841, SMG6, CALCRL, KIF13A, SLC16A1, ZNF577, VAX1, NDUFAF2, TIA1, ZSWIM2, GMNC, VANGL2, ENPP2, ISCA1, ELOVL7, CDK19, PCNX4, ZNF614, DMRTA1, ZNF616, JKAMP, TIGD2, C2orf42, PCYOX1, HECW1, GRIP1, ANO2, SMIM15, PCBP1, DAND5, KIAA1755, DEPDC1B, SHTN1, FAM13A, TSR1, SPRED1, TFPI, CCDC175, GPR135, ERCC8, PSMA2, SRR

Column: 13293_2026_943_MOESM1_ESM.xlsx-parietal-Unnamed_2
Genes (12): THBS1, ARB2A, L3HYPDH, KIAA0825, ZIC4, ZIC1, DAAM1, FSIP1, FAM53B, LHPP, ABRAXAS2, EEF1AKMT2

Column: 13293_2026_943_MOESM1_ESM.xlsx-occipital-ST5_List_of_genes_identified_in_males_females_and_in_both_sex_for_the_occipital_lobe
Genes (20): CACNG5, NUPR1, SGF29, EGLN3, ZIC4, ZIC1, PTCH1, TBC1D5, SMOC2, NPIPB7, FANCL, ANKS1B, SULT1A2, HSD17B3, NPIPB6, SULT1A1, HDAC9, BCL11A, VRK2, EIF3C

Column: 13293_2026_943_MOESM1_ESM.xlsx-occipital-Unnamed_1
Genes (26): SENP1, ANAPC10, PFKM, LYLDT1, IDUA, MYO16, ADGRB1, CROCC, HHIP, AHNAK2, ZSWIM6, COL2A1, NFIX, MFAP2, FGFRL1, CCDC184, ATP13A2, SDHB, LRP1B, PLD4, ASB8, OR10AD1, EPHA3, SLC26A1, ABCC1, NALF1

Column: 13293_2026_943_MOESM1_ESM.xlsx-occipital-Unnamed_2
Genes (25): LRRC37A, NMT1, NTF3, NSF, DEPDC1B, KANSL1, STH, ARL17A, WNT3, PLEKHM1, CRHR1, EFCAB13, CENPW, ARL17B, DAAM1, NDUFAF2, LRRC37A2, L3HYPDH, FMNL1, SPPL2C, SMIM15, ELOVL7, ERCC8, ARHGAP27, MAPT

Column: 13293_2026_943_MOESM1_ESM.xlsx-cingulate-ST6_List_of_genes_identified_in_males_females_and_in_both_sex_for_the_cingulate_cortex
Genes (12): SNTN, ATR, AVL9, SPOCK1, XRN1, PDGFC, ALDH1A1, PLS1, TMC1, KBTBD2, EHBP1, TNIK

Column: 13293_2026_943_MOESM1_ESM.xlsx-cingulate-Unnamed_1
Genes (36): FMNL1, MPI, WNT3, LRRC37A, COX5A, PTPN9, EFCAB13, MAPT, SMYD3, FAM219B, RMDN2, PLEKHM1, NMT1, UBE2Q2, KANSL1, SPPL2C, ARL17B, PPCDC, SCAPER, CRHR1, ARHGAP27, NEIL1, STH, ARL17A, CYP1B1, SEC22A, LRRC37A2, NSF, MAN2C1, DGKB, VCAN, RPP25, ATL2, SCAMP5, SIN3A, ETFA

Column: 13293_2026_943_MOESM1_ESM.xlsx-Insula-ST7_List_of_genes_identified_in_males_females_and_in_both_sex_for_the_insula
Genes (28): NOL4L, ARHGEF12, SETD5, PLAGL2, VCAN, SSH2, LHFPL4, GOSR1, POU2F3, ANKRD13B, CORO6, EML1, TNRC6B, GRID2, ADSL, KIF3B, THUMPD3, TM9SF4, EFCAB5, ARHGAP23, SRGAP3, ASXL1, BLMH, TANK, SLC6A4, TLCD5, ENPP2, NSRP1

Column: 13293_2026_943_MOESM1_ESM.xlsx-Insula-Unnamed_1
Genes (6): LPAR1, FRMD4B, AADACL2, SLC35F4, RASGRP3, MBNL1

Column: 13293_2026_943_MOESM1_ESM.xlsx-amygdala-ST8_List_of_genes_identified_in_males_females_and_in_both_sex_for_the_amygdala
Genes (44): TMEM219, FBXW8, SSPN, EML1, INO80E, KCTD13, BHLHE41, YPEL3, WBP1L, SLC39A14, NT5C2, PTCH1, BMAL2, SEPTIN1, MED21, INA, PRMT7, TBX6, RNFT2, BORCS7, TESC, TM7SF3, ARL3, MAPK3, ASPHD1, SNTB2, KLF3, GDPD3, TAOK2, MFHAS1, AS3MT, DOC2A, ERI1, PCGF6, BOLA2, CALHM2, PTHLH, HIRIP3, CYP17A1, ITPR2, PPP3CC, TANGO6, HRK, CNNM2

Column: 13293_2026_943_MOESM1_ESM.xlsx-amygdala-Unnamed_1
Genes (35): FKBP8, LRRC25, DPP7, NEK8, CDKN2C, GSS, ELL, FAF1, KIAA1614, ACSS2, ALPL, PHF12, PROCA1, ENTPD2, MR1, EPS15, FLOT2, SSBP4, MYH7B, ISYNA1, EDEM2, HYDIN, PROCR, DMRTA2, CENPE, SAPCD2, TRAF4, UQCC1, GMNC, TRPC4AP, FAM222B, PIPOX, STX6, ERAL1, DHRS13

Column: 13293_2026_943_MOESM1_ESM.xlsx-hippocampus-ST9_List_of_genes_identified_in_males_females_and_in_both_sex_for_the_hippocampus
Genes (68): NUP43, CARF, JTB, MEIG1, SNAPIN, STX8, DENND4B, CNNM2, SEPTIN1, GDPD3, PPIL4, RAET1E, TRIM8, ABI2, SUV39H2, BORCS7, ULBP2, RAB13, GLIS3, ERC2, TAOK2, ICA1L, PDZRN4, TMEM219, SUFU, NALCN, KATNA1, SLC68A1, RAET1G, PCMT1, NBEAL1, HSPA14, ARL3, MTTP, TPM3, C4orf17, PTCH1, HIRIP3, CYP20A1, GRIN2A, CYP17A1, SLC39A1, GINM1, LRP11, WDR12, FAM107B, AMZ1, LATS1, FAM117B, GNA12, FRMD4A, DOC2A, YPEL3, ACTR1A, NTN1, RPS27, KCTD13, WBP1L, PARD3, PLXNA2, MAPK3, CFAP141, ASPHD1, TBX6, CRTC2, RAPH1, BOLA2, INO80E

Column: 13293_2026_943_MOESM1_ESM.xlsx-hippocampus-Unnamed_1
Genes (25): BPNT1, RAB3GAP2, MACF1, FOXG1, ARB2A, LDLRAD3, SLC30A10, CA12, VANGL2, EPRS1, ROBO2, AUTS2, FAF1, KCNK5, LRBA, SH3D19, FKBP1A, IARS2, RPS3A, KRABD5, POU5F2, DMRTA2, CDKN2C, KIAA0586, EPS15

Column: 13293_2026_943_MOESM1_ESM.xlsx-hippocampus-Unnamed_2
Genes (31): DPP4, EEF1AKMT2, S100A16, SLC27A3, HRK, S100A13, ASTN2, CREB3L4, DAAM1, GMNC, ABRAXAS2, TESC, SLC39A8, FBXW8, LEMD3, DACT1, LHPP, PRDM4, BANK1, MSRB3, SSBP3, FAM53B, GATAD2B, NUP210L, ASCL4, PWP1, ADAMTSL1, WIF1, RNFT2, SLC4A10, L3HYPDH

Column: 13293_2026_943_MOESM1_ESM.xlsx-thalamus-ST10_List_of_genes_identified_in_males_females_and_in_both_sex_for_the_thalamus
Genes (161): CRB2, NMT1, GGA3, MED8, SZT2, IP6K2, QRICH1, FABP1, NOL12, EIF2AK3, C3orf62, KRTAP5-3, DNAJC24, FMNL1, BLID, TIE1, TUSC2, LAMB2, IHO1, AMT, SETD9, BSN, MAPKAPK3, DAAM1, PLEKHM1, ARL13B, P4HTM, HYAL3, UQCRC1, NCKIPSD, GNAT1, CCDC71, GMPPB, MET, LRRC71, MST1, HYI, ARL17A, CAMKV, SHISA5, CDC20, AKAP6, SEMA3F, MOB2, C1orf210, GRM2, ST7, WNT3, MANF, WNT2, ELP4, CACNA2D2, DHFR2, RBM5, NSUN3, GRB2, ARHGEF11, SPPL2C, NPEPPS, NPRL2, DAG1, PLEKHG1, HYAL2, BEST1, NUP85, KRTAP5-2, UCN2, H1-0, FBXW12, DNMBP, AMIGO3, DALRD3, LRRC37A2, PRKAR2A, RUNX2, TFEC, EIF3E, FTH1, SUMO2, JPT1, RPIA, DCDC1, CUTC, CRHR1, COL7A1, GNAI2, PLXNB1, CIMIP7, ZMYND10, INKA1, IFRD2, KRTAP5-1, TRAIP, RAD54L2, CELSR3, CAV1, EFCAB13, MAP3K1, IP6K1, KLHDC8B, CYB561D2, DCAF1, EMC2, DUSP8, L3HYPDH, DOCK3, ARHGAP27, TRIOBP, KRTAP5-5, LRRC37A, PEAR1, ROBO1, TEX264, MIF4GD, ROBO2, STX19, MPL, MAPT, RBM15B, USP4, NICN1, TES, STH, USP19, RHOA, TXNDC16, LSMEM2, NT5C, UBA7, WDR6, ARIH2, ELOVL1, TMEM115, KANSL1, RNF123, TREX1, RBM6, MICALL1, MRPS7, SLC25A19, C3orf18, CDHR4, SLC25A20, PROS1, DDHD1, GALR3, IMPDH2, ARMC7, ARL17B, PFKFB4, RASSF1, NSF, ETV3L, BRSK2, GPX1, GCAT, SOX2, KRTAP5-4, CENPE, MST1R, NDUFAF3

Column: 13293_2026_943_MOESM1_ESM.xlsx-thalamus-Unnamed_1
Genes (111): CPA3, UQCC5, KCNK3, CPB1, ADAMTS6, NCOA7, SLC35F6, SF3B3, AGAP1, CLEC18A, KSR2, AARS1, DPYSL5, AMZ1, ADGRV1, DLG1, SHLD3, GABBR1, TAOK3, NDST1, ANKRD27, SLC26A9, PKD2, UCN, COG4, FCSK, EPB41L5, ACTR8, ATRAID, UBE2D1, ABCG2, ERC2, CGREF1, SLC30A3, ITIH3, SUDS3, TRIM54, CYBRD1, UBD, DDX19A, SYNPO, RBM26, SLC45A3, UNC5C, STAB1, WWP2, CMTR2, TRAPPC13, CENPA, IL34, SPHKAP, UTS2, RFT1, RFX4, FAAP24, GCKR, SNX17, DTWD2, LRP3, PDPR, TPD52L1, OR12D2, PREB, GPM6A, OR2B3, GNA12, DDX19B, TRMT11, PBRM1, DAW1, PRR30, OR5V1, NAV2, IL17RB, EXOSC6, EIF2B4, RASGEF1B, HDDC2, CENPK, ITIH1, ABHD1, AGFG1, CLEC18C, ID3, IFT172, TRIM27, LYSMD3, GTF3C2, HEY2, ST3GAL2, ZKSCAN8, SRRM4, OR2J3, MTSS2, OR2B6, SGTB, POLR3G, SEMA6A, AGBL5, OTOF, PER3, PPWD1, VAMP3, TMEM214, CACNA1D, BCL11B, DNAJC5G, PID1, CAMTA1, TRIM23, CHDH

Column: 13293_2026_943_MOESM1_ESM.xlsx-thalamus-Unnamed_2
Genes (30): DENND1A, EPHA3, PPIL4, RAET1G, TMEM165, CLOCK, SLC39A8, RAB29, ULBP2, EGFR, LRP11, SLC41A1, NUCKS1, GMNC, SRD5A3, NUAK1, GPATCH1, KATNA1, PM20D1, LATS1, PDCL2, PCMT1, PPARGC1A, NUP43, GINM1, RHPN2, BANK1, NMU, WDR88, C16orf95

Column: 13293_2026_943_MOESM1_ESM.xlsx-hypothalamus-ST11_List_of_genes_identified_in_males_females_and_in_both_sex_for_the_hypothalamus
Genes (22): MAPT, WNT3, NSF, DLG2, EFCAB13, SPPL2C, PLEKHM1, AK4, JAK1, ARL17B, ARL17A, SYTL2, LRRC37A, NMT1, STH, ADAMTS8, LRRC37A2, CRHR1, KANSL1, ARHGAP27, EGFR, FMNL1

Column: 13293_2026_943_MOESM1_ESM.xlsx-brainstem-ST12_List_of_genes_identified_in_males_females_and_in_both_sex_for_the_brainstem
Genes (21): NFIB, MPDZ, GRB10, CPEB2, FAM120AOS, CCND1, FGF19, RFX4, RASSF3, PTPN1, BOD1L1, PHF2, SLC71A2, LTO1, FAM120A, PAX3, FGD4, BICD1, RIPOR3, RIC8B, GRM8

Column: 13293_2026_943_MOESM1_ESM.xlsx-brainstem-Unnamed_1
Genes (24): HOXB9, HOXB6, SKAP1, CBX1, CDK5RAP3, PALLD, COPZ2, HOXB3, PNPO, FOLH1, PPARGC1A, HOXB7, SP2, PRR15L, MRPL10, HOXB8, CBR4, SNX11, NFE2L1, HOXB5, HOXB1, CFAP61, HOXB2, HOXB4

Column: 13293_2026_943_MOESM1_ESM.xlsx-brainstem-Unnamed_2
Genes (24): PPWD1, PARPBP, ASTN2, PAPPA, TRIM32, BMP6, NLN, SYCP3, TXNDC5, SGTB, MYEOV, SHLD3, TRIM23, GNPTAB, NUP37, IGF1, WASHC3, EGFR, CENPK, DRAM1, ADAMTS6, TRAPPC13, PMCH, CHPT1

Column: 13293_2026_943_MOESM1_ESM.xlsx-other_subco-ST13_List_of_genes_identified_in_males_females_and_in_both_sex_for_subcortical_structures_ie_CC_caudate_accumbens_putamen_pallidum_cerebellum
Genes (84): PIK3CD, C17orf58, CAB39L, KLF3, RNF11, NPIPA2, PDXDC1, ABHD3, ANKRD42, FAM174B, H4C1, CCDC90B, RNF215, NBPF1, H2AC4, SEC14L4, SNRPD1, FADS3, SCAI, FAM107B, BPTF, FADS2, C16orf95, KPNA2, ARPC5L, NTAN1, SNX31, FEN1, H3C2, PPP6C, PAX3, SETDB2, CTNNBIP1, GAPVD1, RABEPK, PTGFRN, NAV3, NUAK1, PHF11, PABPC1, DENND3, SND1, FADS1, RCBTB1, TAFA5, SEC14L6, CHD2, MYRF, MACROD2, GAL3ST1, CTTNBP2, HFE, SLC45A4, MFAP2, H1-2, SDHB, H4C3, H3C3, BRSK2, CHIC2, H1-1, H3C1, CD101, ZNF521, NPIPA5, H1-6, KLHL8, LRRC4, TTC39A, LNX1, H2AC6, TMEM258, NPIPA1, H2BC3, EPS15, DLG2, TRIM45, CROCC, ATP13A2, DSCAM, CLSTN1, RRN3, C1orf185, MIB1

Column: 13293_2026_943_MOESM1_ESM.xlsx-other_subco-Unnamed_1
Genes (61): SBK1, PSMC3, JAG1, LAT, FAM180B, DTWD2, SH2B1, RAPSN, VIT, AGBL2, TUFM, CELF1, CLN3, C1QTNF4, ARHGAP1, NPIPB8, NFATC2IP, MYBPC3, NUP160, NPIPB9, SPI1, MADD, ACP2, PTPRJ, EIF3C, TTLL9, SULT1A1, ATP2A1, SULF1, FNBP4, LAMC2, NPIPB6, XPO1, IL27, CABYR, KBTBD4, NPIPB7, RASA1, DDB2, DEMA1, USP34, OSBPL1A, ATXN2L, TNIK, PTPMT1, FBXL7, MTCH2, TTC39C, SULT1A2, HGF, NDUFS3, DNMT3B, NR1H3, LAMC1, APOBR, EIF3CL, SLC39A13, NUPR1, JCAD, SGF29, MYOF

Column: 13293_2026_943_MOESM1_ESM.xlsx-other_subco-Unnamed_2
Genes (33): EEF1AKMT2, FAM53B, GMNC, ABRAXAS2, IQCJ-SCHIP1, NUP37, LHPP, DSCAML1, SLC39A8, PAPPA, TPX2, DRAM1, IQCJ, DCC, PRDM16, SLC20A2, COX4I2, SEMA6A, DUSP15, PMCH, PARPBP, HEATR5B, EPHA3, KTN1, FIP1L1, SMIM19, BCL2L1, BANK1, FOXS1, WASHC3, STRN, IGF1, MYLK2
